Source: Rummagene, which extracts columns of genes from supplementary tables. Genes are given as human symbols even where the study used another organism, and not in the table's order.

Genes (8): ASPM DEFA3 ITGAD SLC25A24 SNAPC4 TAP1 TBC1D10A ZBTB41
Column: Table_1.xlsx-Supplementary_table_10-Unnamed_4
Caption: (Con-1, Con-2, Con-3) from GSE206295. Detailed information relating to the participants is shown in **Supplementary Table 1**  Click here for additional data file

Paper: PMC10613708
